Gene lists read by software from the paper's tables and supplementary files (Rummagene). Names were converted to human gene symbols, whatever the organism studied; row order is not kept.

Genes (6): C5, C4A, C2, C7, C3, C6
Column: mmc2.xlsx-Table_S2-Unnamed_19

Paper: PMC12148375
